Source: Rummagene, which extracts columns of genes from supplementary tables. Genes are given as human symbols even where the study used another organism, and not in the table's order.

Genes (9): POR, PER2, INSIG2, SLC3A2, RHOA, CYP7A1, CLDN1, IGFBP2, G6PC1
Column: ehp-118-97.nxml--Gene_ID
Caption: to quantify gene expression to validate the gene expression data obtained from microarray analysis (**Table 1**)  Gene expression changes verified by qRT-PCRIlluminaG2aAKR1B7PORPER2CYP7A1SLC3A2IGFBP2CYP2CCLDN1RHOACYP3A23G6PCINSIG2

Paper: PMC2831975
